Paper: PMC9712660 (part 3 of 3)
Source: Rummagene, which extracts columns of genes from supplementary tables. Genes are given as human symbols even where the study used another organism, and not in the table's order.

Column: 41598_2022_24985_MOESM1_ESM.xlsx-vs_IPF-IPF_DN
Caption: atlas indicates that esomeprazole targets stromal cells while pirfenidone targets epithelial cells (Supplementary Table **S1**)  Supplementary Information
Genes (1279): AASS, ABCA10, ABCA3, ABCA6, ABCA9, ABCB6, ABCC10, ABCC6, ABCC8, ABHD6, ABL1, ABTB1, ACACB, ACADL, ACAT1, ACAT2, ACCS, ACE2, ACP3, ACR, ACRBP, ACSL1, ACSM3, ACSM5, ACSS1, ACSS2, ACVRL1, ACYP1, ADAMTS2, ADAMTSL3, ADARB2, ADCY5, ADD1, ADGRB3, ADGRF5, ADGRG6, ADGRL2, ADGRV1, ADH1A, ADHFE1, ADI1, ADIPOR2, ADORA3, ADPRH, ADRA1A, ADRA1B, ADRB1, ADRB2, AFAP1L1, AFDN, AFF2, AFF3, AFMID, AGER, AGPAT2, AGTPBP1, AGTR1, AHNAK, AJAP1, AJUBA, AK1, AKAP19, AKAP9, AKR1C1, AKR1C3, AKR1C4, ALCAM, ALDH1L1, ALDH2, ALDH6A1, ALOX12, ALOX15B, ALOX5AP, ALPP, AMDHD1, ANG, ANGPT1, ANGPTL1, ANGPTL7, ANK3, ANKFY1, ANKRD2, ANKRD29, ANKS1A, ANXA3, AOC3, AOX1, APOD, APOH, APOL3, APOL4, ARAP3, ARG1, ARHGAP10, ARHGAP24, ARHGAP28, ARHGAP29, ARHGAP31, ARHGAP44, ARHGEF10, ARHGEF26, ARMC12, ARMC9, ARRB1, ARRDC2, ARSK, ART4, ASAH1, ASL, ASRGL1, ATOH8, ATP13A4, ATP1A1, ATP1A3, ATP1A4, ATP23, ATP8A2, AUTS2, AXIN2, AZGP1, B3GALNT1, B3GALT2, B3GNT2, B3GNT7, B3GNT8, BAIAP2, BCAT2, BCL2L2, BDNF, BEND7, BEX1, BEX2, BEX5, BFAR, BFSP1, BLTP1, BLVRB, BMPER, BMPR2, BMX, BNIP3, BRI3, BRINP1, BTNL3, BTNL8, BTNL9, C1orf115, C1orf116, C1orf198, C1orf21, C1orf210, C2, C20orf202, C7orf25, CA2, CA3, CA4, CACNA1D, CACNA1H, CACNA2D2, CACNA2D3, CACNB1, CACNB4, CADM1, CALCOCO2, CAMKMT, CAMSAP3, CAPN3, CARD6, CARF, CARMIL1, CASKIN2, CAT, CAV1, CAV2, CAV3, CAVIN2, CBFA2T3, CBS, CCBE1, CCDC141, CCDC38, CCDC68, CCDC69, CCDC71, CCDC9B, CCK, CCL23, CCL26, CCM2L, CCN5, CCNB1IP1, CCNB3, CCND3, CD109, CD163, CD177, CD300LG, CD302, CD36, CD47, CD59, CD5L, CDC25B, CDC42BPA, CDCA7L, CDH10, CDH13, CDH19, CDH5, CDK19, CDKL1, CDKL5, CDKN1C, CDKN2D, CDO1, CEACAM19, CEACAM21, CEACAM4, CEBPA, CEMIP2, CENATAC, CERS2, CES1, CFLAR, CGN, CGNL1, CHI3L2, CHML, CHPT1, CHRM2, CHRM3, CIT, CLCN4, CLDN18, CLDN5, CLEC14A, CLEC1A, CLEC1B, CLIC2, CLIC3, CLIC5, CLN3, CLSTN2, CMTM8, CNR1, CNTN6, CNTROB, COA8, COBLL1, COL4A3, COLGALT2, COMTD1, CORO6, COX4I2, COXFA4L2, CPAMD8, CPB2, CPM, CPNE2, CRAMP1, CRK, CRTAC1, CSF2, CSF3R, CSNK2A1, CSPG4, CTDSPL, CTH, CTNNBIP1, CTNND1, CTNND2, CXADR, CYB5A, CYBRD1, CYP2B6, CYP2R1, CYP3A4, CYP3A5, CYP3A7, CYP4B1, CYP51A1, DAAM1, DAAM2, DAPK1, DAPK2, DBT, DCXR, DEFA3, DEFA4, DEFA6, DENND3, DERA, DGAT2, DGKG, DHCR24, DHCR7, DIAPH3, DIO3, DIPK1B, DISP1, DKK2, DLC1, DMTF1, DNAH17, DNM2, DOCK11, DOCK4, DOCK6, DOCK9, DOK4, DSEL, DTNA, DUOX1, DUSP8, EBP, ECHDC3, EDA, EDNRB, EFNA1, EFNB1, EFNB2, EFR3B, EGFL7, EGFR, EHD2, ELAPOR2, ELOVL3, ELOVL6, EMCN, EML1, EMP2, ENG, ENOSF1, ENTREP1, ENY2, EPAS1, EPB41L5, EPDR1, EPG5, EPHB4, EPHB6, ERG28, ERVW-1, ESAM, ESRP1, ESRP2, ESYT3, ETV1, ETV5, EVPLL, EXD2, EXOC3L1, EZH1, F10, F11, F2RL3, F8, FABP4, FABP5, FADS1, FADS3, FAH, FAM107A, FAM167A, FAM174B, FAM177A1, FAM222A, FAM89A, FASN, FASTKD1, FAXDC2, FBLN5, FBXO9, FCHO2, FCN3, FDFT1, FDPS, FGD4, FGD5, FGF12, FGFBP2, FGFR4, FGGY, FGL1, FGR, FHDC1, FHOD1, FIBIN, FIGN, FITM2, FKBP1B, FKBP5, FLCN, FLT1, FLT3, FLVCR2, FMN1, FMO5, FNBP1L, FNDC9, FOLR3, FOXA2, FOXF1, FOXO3, FOXP2, FRY, FRYL, FSTL3, FUT1, FXYD4, FXYD6, FZD4, FZD5, FZD8, GAB1, GAL3ST1, GALK1, GALNT15, GALNT18, GATA2, GBA2, GBA3, GBGT1, GCAT, GCNT2, GCOM1, GDF10, GEMIN5, GFOD1, GGT1, GGTLC2, GHR, GIMAP1, GIMAP8, GIT1, GJA4, GJC3, GLCCI1, GLDN, GLO1, GLT1D1, GLUL, GNA11, GNAQ, GNMT, GORASP1, GPC3, GPD1L, GPER1, GPIHBP1, GPLD1, GPM6A, GPM6B, GPR141, GPR146, GPR157, GPR20, GPR4, GPX3, GRAMD2A, GRIA1, GRK5, GRM8, GSTA4, GSTCD, GSTM1, GSTM4, GSTM5, GTF3C3, H2AC16, H2AC20, H2BC5, H4C1, HACD1, HACD2, HAGH, HAL, HBS1L, HCLS1, HDAC6, HECW2, HEY1, HHIP, HIF3A, HIP1, HIP1R, HIRIP3, HLF, HMBOX1, HMGCS1, HOGA1, HOPX, HOXA5, HOXA6, HPCA, HPCAL1, HPGD, HPN, HRCT1, HSBP1L1, HSD17B4, HSD17B6, HSPA12B, HSPA2, HTATIP2, HTR3C, HTT, HYAL1, HYAL2, IBA57, ICAM2, ID1, IFNGR1, IGSF10, IL15RA, IL16, IL17RB, IL17RE, IL18R1, IL18RAP, IL1R2, IL22RA1, IL33R, IL6R, IL6ST, IMPA2, INMT, INPP5A, INPP5K, IP6K3, IRS2, ISY1, ITGA10, ITGA2B, ITGA8, ITLN2, ITSN2, IVD, IZUMO1, IZUMO4, JADE1, JAM3, JCAD, JPH1, KANK2, KANK3, KANK4, KAT6B, KBTBD3, KBTBD7, KCNB1, KCNJ8, KCNK17, KCNK3, KCNMB4, KCNS1, KCTD14, KDR, KHDRBS2, KIAA0319, KIAA0408, KIAA1549, KIDINS220, KIF13A, KIF1C, KIR3DL2, KLF13, KLF15, KLF9, KLHL24, KLRF1, KLRG2, KRIT1, KRT72, KY, LAMA2, LAMA3, LAMA5, LAMB1, LAMC1, LAMC3, LAMP3, LCN6, LDHD, LEPR, LGI3, LGI4, LIFR, LIMCH1, LIMS2, LIN7A, LMO7, LMTK1, LMTK2, LNX1, LOC102724197, LONRF3, LPCAT3, LPL, LRATD2, LRCH2, LRP1B, LRRC3, LRRC31, LRRC32, LRRC36, LRRK2, LRRN3, LRRTM2, LSAMP, LSS, LURAP1L, LYPD5, LYSMD4, MACF1, MACROD2, MAGI1, MAMDC2, MAN2A2, MAN2C1, MAOA, MAP2, MAP2K5, MAP3K13, MAP3K6, MAP4K2, MAPK13, MAPK14, MAPK4, MAPT, MARVELD2, MATN3, MAVS, MBIP, MCCC1, MCEMP1, MCF2L, MECOM, MED17, MEF2A, MEIS1, MEIS2, MERTK, MFAP3L, MFGE8, MFNG, MFSD2A, MGAM, MGAT3, MGLL, MGST1, MID1IP1, MIER2, MIGA1, MINDY1, MINDY4, MKLN1, MKNK2, MLH3, MLPH, MLX, MLXIPL, MMAB, MME, MMP25, MMP28, MMS19, MMUT, MPO, MPP3, MPPE1, MRPL43, MRTFB, MS4A15, MSANTD2, MSH4, MSMO1, MST1, MT1A, MT1E, MT1H, MT1M, MTARC1, MTARC2, MTERF2, MTRR, MTSS1, MUCL3, MXD3, MYL3, MYLIP, MYO1C, MYO9A, MYOT, MYRF, N4BP1, NAA15, NAGS, NANOG, NAT8, NAV2, NBEAL2, NCKAP5, NCOA3, NCR1, NDRG2, NDRG4, NDUFA10, NEBL, NECAB1, NECAB3, NEDD4L, NEDD9, NEK3, NES, NETO2, NEXN, NFE2, NFIC, NHEJ1, NHERF2, NID1, NIM1K, NIPA1, NIPAL3, NISCH, NKAPL, NKD1, NKPD1, NKX2-1, NLRP12, NOL3, NOL4L, NOS1, NOSTRIN, NOTCH4, NOVA2, NOXO1, NPNT, NPR1, NPR3, NPTX1, NQO1, NRBP2, NRGN, NRN1L, NRTN, NTNG1, NTRK3, NUDT16, NUP58, NXF3, OBSCN, OCLN, ODAM, OGDH, OLAH, OLFM4, OLFML2A, OPHN1, OPLAH, OPN3, OR5I1, OR7A5, OSGIN1, OTC, OTULINL, P2RY1, P2RY12, P3H2, PABPC5, PACSIN3, PALD1, PALM2AKAP2, PAPSS2, PAQR5, PARD3, PARD6B, PATJ, PCBP2, PCDH1, PCDH11Y, PCDH12, PCDH9, PCDHAC2, PCDHGA3, PCDHGC3, PCOLCE2, PCP2, PCSK2, PCSK9, PCTP, PCYOX1, PCYT2, PDE6A, PDE8B, PDGFRA, PDK4, PDLIM2, PDZD2, PELO, PEX13, PF4, PFKFB2, PGC, PGD, PGS1, PHACTR1, PHACTR3, PHEX, PHYHD1, PICK1, PID1, PIK3C2A, PIK3R1, PINK1, PIP5K1B, PIR, PITPNM2, PKDCC, PKDREJ, PKHD1L1, PKN3, PKNOX2, PLA1A, PLA2G12B, PLA2G1B, PLA2G3, PLA2G4F, PLAAT3, PLAG1, PLCB2, PLCE1, PLCXD1, PLCXD3, PLEKHA7, PLEKHG3, PLEKHM3, PLIN2, PLIN5, PLLP, PLXNA2, PMM1, PNMT, PNPLA7, PODXL, PON2, POPDC2, POPDC3, PPARG, PPARGC1B, PPEF1, PPFIBP1, PPL, PPP1R13B, PPP1R14A, PPP1R21, PPP1R3E, PPP1R9A, PPP2R2D, PPP2R5A, PPP3R1, PPP4R4, PRDM16, PRDM2, PRDX6, PRELP, PREX1, PRKAB2, PRKAG2, PRKAR2B, PRKCD, PRKCE, PRKD1, PRKN, PRODH, PROSER2, PRR15L, PRR16, PRRG4, PRTG, PRX, PSRC1, PTEN, PTH1R, PTPN21, PTPRB, PTPRG, PTPRM, PTPRR, PTPRS, PXMP4, QDPR, QKI, RAB11FIP1, RAB11FIP2, RAB17, RACGAP1, RAD18, RAD21, RADIL, RADX, RAI2, RALGAPA2, RAMP2, RAMP3, RANBP3L, RAP1GAP, RAPGEF2, RAPGEF4, RAPGEF5, RAPH1, RASIP1, RASL10B, RASSF7, RBM26, RBP2, RCSD1, RDX, RENBP, REPS2, RETSAT, RGN, RGS9BP, RHOBTB2, RHOT1, RICTOR, RIDA, RILP, RIMKLA, RIMS3, RIMS4, RIN2, RIPOR2, RIPPLY3, RMDN2, RMND5A, RNASE2, RNASE3, RNF112, RNF128, RNF144B, RNF182, ROBO4, ROR1, RPP25, RPS4Y1, RPS6KA2, RPUSD3, RRAS, RS1, RTKN2, RUNX1T1, RXFP1, S100A12, S100A14, S100A4, S100A8, S1PR1, SACM1L, SAP30, SASH1, SBF2, SCAI, SCAND3, SCD, SCEL, SCN1A, SCN7A, SCNN1A, SDCCAG8, SDR16C5, SEC14L4, SEC22C, SECISBP2L, SELENBP1, SEMA3B, SEMA3E, SEMA3F, SEMA5A, SEMA6A, SEMA6D, SEPTIN4, SERINC3, SERPINA3, SERTM1, SESN1, SESTD1, SETD4, SETD5, SGCG, SGF29, SH2D3C, SH2D4A, SH3BGRL2, SH3BP5, SH3D19, SH3GL2, SH3GL3, SHANK2, SHC3, SHE, SHMT1, SHROOM2, SHROOM4, SIAE, SIGLEC10, SIGLEC5, SIMC1, SIRPD, SIRT4, SLAIN1, SLC10A4, SLC11A1, SLC14A1, SLC16A12, SLC19A3, SLC1A1, SLC22A15, SLC22A3, SLC25A16, SLC25A18, SLC25A38, SLC25A5, SLC26A2, SLC26A9, SLC27A3, SLC2A12, SLC31A2, SLC35D2, SLC35E3, SLC39A8, SLC40A1, SLC44A1, SLC44A2, SLC48A1, SLC51B, SLC68A1, SLC6A4, SLC7A7, SLCO1A2, SLCO2A1, SLCO4A1, SLCO4C1, SLFNL1, SLIT2, SMAD6, SMAD7, SMAGP, SMARCA5, SMCO3, SNRK, SNTB1, SNX24, SNX25, SNX27, SORBS2, SORT1, SOSTDC1, SOX1, SOX13, SP100, SP5, SPARCL1, SPDYE1, SPEN, SPIN4, SPOCK1, SPOCK2, SPRING1, SPRY4, SPRYD7, SPSB2, SPTBN1, SPTSSA, SRGAP2, SRGAP2C, SRPX, SSTR1, ST6GALNAC3, ST6GALNAC5, ST7, STARD13, STARD3, STARD7, STARD8, STX11, STX12, STX3, STX6, STXBP3, STXBP4, STXBP6, SULT1A1, SULT1A2, SULT1A4, SULT1B1, SULT1C4, SUN2, SUSD2, SVEP1, SYBU, SYCP2L, SYF2, SYN2, SYNE1, SYNPO2L, SYT15, SYTL4, SYTL5, TACC2, TAF1C, TAFA4, TAL1, TALDO1, TAMALIN, TAOK2, TAOK3, TAS1R1, TBC1D20, TBCE, TBX2, TBX3, TBX5, TBXAS1, TCAP, TCEAL2, TCEAL4, TCEANC, TCF21, TCN2, TCTA, TDRD10, TDRD9, TECPR1, TECPR2, TECTA, TEK, TENT5B, TEX47, TFCP2L1, TFPI, TGFBR2, TGFBR3, THRA, THSD1, THSD7A, TIGD6, TIMP3, TIMP4, TJP1, TJP2, TKT, TLR4, TM7SF2, TMEM100, TMEM106C, TMEM125, TMEM139, TMEM140, TMEM204, TMEM243, TMEM245, TMEM26, TMEM37, TMEM38A, TMEM41B, TMEM74B, TMEM87A, TMEM97, TMOD1, TMSB15A, TMT1A, TMTC1, TNNC1, TNNT2, TNS1, TNS2, TNS3, TOLLIP, TOM1L1, TOX2, TP53I3, TPM1, TPO, TPPP2, TPST2, TRAK2, TRIM25, TRIM4, TRIM56, TRIM58, TRIM7, TRNP1, TRPC3, TSC22D3, TSPAN12, TSPAN13, TSPAN14, TSPAN7, TSPYL2, TTC39A, TTLL7, TTN, TUFT1, TXNIP, TXNRD1, TXNRD2, UBTD1, UCHL5, UGT2B10, UGT2B4, ULK2, UNC13B, UNC13D, UPK3B, USHBP1, USP13, USP44, USP53, USP54, USP8, VAMP3, VAMP5, VEGFA, VEGFD, VEPH1, VGLL3, VIP, VIPR1, VPS13D, VSIG10, VSX1, VWF, VXN, WASF3, WASHC2C, WDSUB1, WFDC12, WFDC5, WFIKKN1, WFS1, WNT3A, WNT7A, WSCD1, WWC2, WWC3, XIRP2, XK, XKR6, XTBD1, YEATS2, ZBED2, ZBTB16, ZBTB8A, ZC3H7B, ZFHX3, ZHX3, ZNF106, ZNF114, ZNF185, ZNF23, ZNF30, ZNF366, ZNF385B, ZNF467, ZNF493, ZNF577, ZNF589, ZNF596, ZNF620, ZNF641, ZNF704, ZNF718, ZNF75D, ZNF765, ZNF77, ZXDC

Column: 41598_2022_24985_MOESM1_ESM.xlsx-vs_IPF-72_common_elements_in_IPF_UP_and_Pirfenidone_DN
Caption: atlas indicates that esomeprazole targets stromal cells while pirfenidone targets epithelial cells (Supplementary Table **S1**)  Supplementary Information
Genes (72): ACTN1, AMPD3, ATF3, B3GNT3, BCL11A, BID, BIK, CCL13, CD1A, CD83, CFB, CHI3L1, CLSTN3, CNTNAP2, COL15A1, CRYM, DOCK3, DSP, ESR2, FHOD3, FUT8, GABRA2, HRH1, IGFBP2, IL1RAPL1, ITPKA, KCNN3, KIAA0930, KRT14, KRT17, KRT5, KRT6B, LITAF, LYPD3, MMP12, MXRA5, MYO1E, NMNAT2, OSBPL10, OSR2, PAM, PAMR1, PGBD5, PLEK, PMEPA1, PRUNE2, PTPN22, PTPN7, RCAN2, SERPINI1, SFRP4, SH2D2A, SIT1, SLC2A1, SLC7A5, SPRR1B, SPRY1, SPSB1, STAP1, STARD5, STX1A, SV2B, THY1, TMEM45A, TMEM70, TMPRSS4, TPM4, TRAF5, TRIB1, TRIM29, XCL1, ZC3H12A

Column: 41598_2022_24985_MOESM1_ESM.xlsx-vs_IPF-33_common_elements_in_IPF_UP_and_Esomeprazole_DN
Caption: atlas indicates that esomeprazole targets stromal cells while pirfenidone targets epithelial cells (Supplementary Table **S1**)  Supplementary Information
Genes (33): AEBP1, ARPP21, BHLHE40, CCL20, CCL5, CEP43, COL16A1, COL5A2, CXCL10, DACT1, FYB1, GM2A, IKZF2, IL2RB, ITK, KYNU, MOXD1, NREP, P3H3, PCP4, PIEZO2, PLOD2, RAB27B, RASL11B, RPRM, SEMA3C, SFRP1, SLAMF7, SLC39A6, SOX4, TMEM158, VCAN, ZNF174

Column: 41598_2022_24985_MOESM1_ESM.xlsx-vs_IPF-37_common_elements_in_IPF_DN_and_Pirfenidone_UP
Caption: atlas indicates that esomeprazole targets stromal cells while pirfenidone targets epithelial cells (Supplementary Table **S1**)  Supplementary Information
Genes (35): AHNAK, ALDH1L1, CACNA2D3, DAPK1, DMTF1, ELOVL6, FADS1, FGFR4, GHR, HDAC6, HIP1R, IL6ST, KRIT1, LIFR, LRRN3, MAPK13, MLH3, MLX, MST1, PCYOX1, PGD, PPP3R1, PRDX6, QKI, RETSAT, S100A12, SEMA6A, SLC35E3, SULT1A1, TCEAL4, TFPI, TIMP4, TMEM243, TP53I3, USP13

Column: 41598_2022_24985_MOESM1_ESM.xlsx-vs_IPF-44_common_elements_in_IPF_DN_and_Esomeprazole_UP
Caption: atlas indicates that esomeprazole targets stromal cells while pirfenidone targets epithelial cells (Supplementary Table **S1**)  Supplementary Information
Genes (44): AKR1C3, ALCAM, ANKRD2, ANXA3, CA2, CAV1, CAV2, CCDC68, CDKN1C, CERS2, CFLAR, CLCN4, DNM2, DUSP8, EPAS1, FABP4, FSTL3, GAL3ST1, GFOD1, GIT1, ID1, ITGA10, KIDINS220, KLF9, LAMA3, LAMA5, LAMC1, LONRF3, LPL, MAPT, MKNK2, MTSS1, NEDD9, NIPAL3, NOL3, PDE8B, PLLP, PTPRB, RHOBTB2, TGFBR2, TMEM41B, TXNIP, UBTD1, ZFHX3
